Source: Rummagene, which extracts columns of genes from supplementary tables. Genes are given as human symbols even where the study used another organism, and not in the table's order.

Genes (17): CD9, FUT4, CTLA4, ALCAM, THY1, CD63, CD81, BSG, CD47, KDR, KLRK1, PLAUR, CA9, EGFR, CD38, L1CAM, MME
Column: main.nxml--Target
Caption: critical in all assays. One test investigated the efficacy of 17 alternative detection antibodies (**Table 1**)  Detection antibodies usedCD9CD63CD81CTLA-4CD166CD147CD87CD90CD47CD38CD15CD171CD49FVEGFREGFREGFRvIIICD140CD10CA9CD314

Paper: PMC9017130
